Paper: PMC6566124
Source: Rummagene, which extracts columns of genes from supplementary tables. Genes are given as human symbols even where the study used another organism, and not in the table's order.

Column: etm-18-01-0278.nxml--Gene_symbol
Caption: hub nodes with a high degree of interaction in this network are presented in **Table III**  Top ten genes with the highest degree of interaction in the protein-protein interaction network using respective DEGs for UC, CD and UC + CD vs. controlsUCIL6IL8GNB4GNG11AGTCXCR4ANXA1PIK3R3SAA1CCR7CDCD44IL1BICAM1STAT1TGFB1JAK2VCAM1C3UC and CDJUNMMP2
Genes (19): MMP1 SLC30A10 APOBEC3B SLC6A14 REG1B PRKG2 MMP3 REG1A REG3A DUOX2 CYP2B6 AQP8 SLC16A9 ABCB1 HMGCS2 IDO1 CHI3L1 ABCG2 S100A8

Column: etm-18-01-0278.nxml--DEG
Genes (20): VCAM1 ICAM1 ANXA1 CD44 PIK3R3 AGT IL6 MMP2 CCR7 TGFB1 STAT1 CXCL8 C3 GNG11 JUN JAK2 IL1B CXCR4 GNB4 SAA1
